Gene lists read by software from the paper's tables and supplementary files (Rummagene). Names were converted to human gene symbols, whatever the organism studied; row order is not kept.

Genes (720): YWHAZ, CHMP2A, JPT1, MCL1, GPSM3, RHOA, QPCT, FCGR2A, NCF2, PELI1, PHF20L1, NUMB, CMTM6, CD44, RBP7, SUB1, TXNIP, KPNB1, WAC, MME, RAP1A, PPP1CB, LYZ, CTBS, ANXA11, CFLAR, CYP4F3, SP100, TAGLN2, CYTIP, FFAR2, ALOX5AP, PHACTR1, CAP1, DENND3, BRD4, RB1CC1, GNAS, PABPC1, NEDD9, TMA7, ABHD2, TLR4, RFLNB, CDC42, RNF149, MYL6, PER1, TKT, SRGN, MYADM, TSEN34, USP10, CREBRF, CKLF, EIF4G2, CLEC4E, SERINC1, MCTP2, CEBPB, DDX3X, PTAFR, SH3BGRL3, FCGR3B, PSMB9, GNG5, ZFP36L1, PICALM, OAZ2, CAPZB, JUND, TUT7, TMSB10, ANKRD13A, PBX2, RPL21, PPP1CA, DDX17, CYBA, DHRS7, CEBPD, S100A6, TALDO1, KDM6B, TRIM22, RPS27, CPEB4, MAPK1, FOXO3, S100P, RASSF3, MORF4L1, BTG1, MAPK14, JMJD1C, CARD16, LPAR2, GABARAPL2, RGS19, FPR1, FTL, NRBF2, SF3B1, LYST, SEMA4D, APOL6, JAK1, LBR, FGR, PLAUR, CELF2, NCOA4, PPP1R18, FAU, CAPZA1, CPD, NIN, GRB2, GCA, ITM2B, PGK1, ANKRD44, PSMB3, NAMPT, PYCARD, MOB3A, BAZ2B, ATG2A, VMP1, ADAR, RPS27A, TLE3, TNFAIP3, TLR2, TNFRSF10C, PPP1R15A, DYSF, HIF1A, ATP6V1G1, SLA, SKAP2, STEAP4, USP15, RHOB, LIMD2, CD53, ARPC1B, MKNK2, CXCR2, VAPA, VASP, PPP1R12A, CORO1A, COX5B, EHD1, PHC2, MBP, CLIC1, MX2, ARHGAP26, GNAQ, ARPC2, MOB1A, BCL2A1, CXCR4, RGL4, MARCKS, PLCG2, FCGRT, RBPJ, PJA2, RPS15A, ZFP36L2, OGFRL1, MAP4K4, GNAI3, MT-ATP6, BIN2, MYL12B, TGFB1, CHD4, JAK3, TAP1, IL2RG, UBC, CXCL8, EGR1, PDE4B, RSRP1, TRIB1, STK4, RNF24, RPS14, SRPK1, JAML, MT-CO2, PREX1, GRN, TXN, PSME1, MT-CO3, UBE2B, CD46, G0S2, RGS18, S100A12, MT-CYB, BASP1, HBB, PTPRC, DEFA3, PAIP2, DOCK8, TYMP, TYROBP, MLF2, RPL34, APLP2, IFRD1, YWHAB, AQP9, LY96, TREM1, ITGAM, LIMK2, CASP4, TET2, NIBAN1, ADGRG3, MAP3K2, RAC2, NABP1, TAPBP, CMTM2, ZYX, CYLD, SLC43A2, OGA, IL18R1, RPS28, ANXA3, CALM1, H3-3A, RPS6KA3, CYB5R4, SHKBP1, BCLAF1, NMI, PTPRE, TUBA4A, CCNI, RNF145, MT-CO1, HNRNPK, CTSD, RNF130, EP300, IFNGR1, SLC2A3, FPR2, CR1, TMEM154, SLC11A1, ARLN, ATP5MG, TAF7, PSAP, YIPF4, RIPOR2, DOCK5, ARF1, RPS9, GAPDH, CD37, EMB, AKNA, TGOLN2, SP110, LRP10, NADK, RIOK3, CDC42SE1, SMAP2, FOS, SLC12A6, ALOX5, TNFSF10, WIPF1, TCF25, CD55, MMP9, RNF10, STAG2, METTL9, PTPN6, SEPTIN7, MYH9, YME1L1, RGS2, CNPY3, ACTR2, ZNF281, RAB11FIP1, EVI2B, LSP1, LYN, OAZ1, NACA, PLXNC1, PCBP1, ICAM3, RASSF5, VSIR, RESF1, SNX10, GBP2, PARP8, CSTA, YPEL5, GLUL, GLIPR2, RBM23, OSBPL8, RPS29, FOSB, NUP214, UBALD2, CCNDBP1, NOP10, DUSP1, SLC16A3, TSPO, HCK, EMP3, IDI1, LAMP2, RAB7A, CLEC2B, H3-3B, MYO9B, STAT5B, HNRNPC, ADAM8, MMP25, CNBP, HAPSTR1, PAK2, FMNL1, ZFP36, CSNK1D, ORAI2, FYB1, LRRFIP1, IL1R2, MBNL1, GABARAP, PTBP3, MTPN, BRI3, CCND3, ACAP2, B2M, NCF4, WSB1, AP5B1, TNFRSF1B, HMGB1, SAMSN1, CCNL1, MT-ND1, PPP2R5A, ATP5MJ, TPM3, ALPL, RBMS1, ZNF106, LRG1, ARHGDIA, CFL1, RBM39, SEC62, PNRC1, TOB1, HEBP2, AKAP13, R3HDM4, H2BC21, ARID4B, ACTN1, KLF6, MGAM, ARHGAP30, STAT3, CKAP4, PLBD1, TIMP2, HLA-B, CLEC4D, TMBIM6, RNF213, FCER1G, IFNGR2, ENTPD1, PGD, FCAR, BNIP3L, GNAI2, MYL12A, PPP3CA, SERF2, BAZ1A, ATP6V0B, SORL1, ACTB, UBE2D1, ITGAX, UQCR11, IFIT3, POMP, NINJ1, MT-ND2, LAPTM5, SIRPB1, HLA-A, RTN4, KLF2, CYRIB, IRS2, NFKB2, PLK3, H2AC6, MNDA, ARPC5, CIRSR, SAT1, ISG20, CXCR1, MXD1, SELL, HYCC2, MT-ND3, RPLP1, IFIT2, NFKBIA, CDKN2D, STK17B, CYSTM1, FAM120A, MSN, MSL1, CSRNP1, RALBP1, RTN3, PCNX1, KANSL1, IRF1, RAB31, ZC3HAV1, PTGS2, CTSS, CALM2, SARAF, LST1, SLC6A6, ASAP1, SMCHD1, PADI4, RAB27A, TNFSF13B, BOD1L1, RPL30, ACTR3, LPGAT1, HSP90AA1, RAB5IF, PRKAR1A, PNISR, ASAH1, GTF2I, MIDN, VIM, IL6R, FRAT2, WDR26, VAMP2, COTL1, RPL36AL, BTG2, FLOT1, IFNAR1, TAX1BP1, SPI1, NFAM1, CLEC7A, DNAJA1, MT-ND4, RPL28, LILRB3, FGL2, RICTOR, LILRA5, CDA, ATP6V0E1, SON, LRRK2, PTP4A2, STX3, CREB5, RPS6KA1, GLRX, IVNS1ABP, SEC14L1, VNN2, PRRC2C, GBP5, KMT2E, DDX60L, ATP6V0D1, GLIPR1, NFIL3, CNN2, SSH2, SNX3, SDCBP, PCBP2, RAF1, IFITM2, CSGALNACT2, ELOB, EEF1A1, BCL6, ZDHHC18, KCNJ15, ROCK1, LASP1, EGLN1, JUNB, ADD3, SERINC3, ADGRE5, ARPC4, IRAK3, NFKBID, PFDN5, HLA-E, RHOG, SELPLG, QKI, PLSCR1, MAP1LC3B, SERP1, HCLS1, PFN1, LPCAT2, UBA52, SRRM2, HNRNPA2B1, PECAM1, RPL37, SYF2, RXRA, DDX5, LILRB2, ITGB2, IER2, MAP2K3, CREBBP, EEF1D, SRSF5, NCOA1, CST7, IL17RA, ARHGDIB, CMIP, C6orf62, XPO6, HSPA1A, SERPINA1, RAC1, SRP14, ACSL1, CSF2RB, PADI2, DAZAP2, ELOVL5, CACUL1, MYO1F, HNRNPU, UBE2D3, ELF1, RAD21, PLEK, NDUFA1, IGF2R, UBE2R2, MED13L, PRR13, RPS11, RALB, ANKRD12, FCN1, NCF1, MSRB1, IL4R, UBL5, RBM47, SH3GLB1, YPEL3, PILRA, JDP2, GMFG, CD93, PROK2, PGLYRP1, SH3KBP1, IGSF6, LCP1, TMBIM4, APBB1IP, EIF5, HNRNPA3, HSD17B11, TMX4, ATP5F1E, STAT1, S100A11, RPL39, ARG1, IER3, S1PR4, SNRK, FKBP1A, FKBP5, SOS2, TUBA1A, SYNE2, MT-ND4L, PRKCB, CAPZA2, SLC25A37, TNRC6B, GNB2, SLCO3A1, FLOT2, PTEN, EIF1, NFE2, S100A9, ATP2A3, RNASET2, BNIP2, CPPED1, APOBEC3A, PDLIM7, SOD2, TNFAIP2, WARS1, IQGAP1, STXBP2, RNF13, CYTH4, HMGB2, TSC22D3, JUN, CASP1, RASSF2, SCAF11, TLN1, ACTG1, FAM53C, ERGIC1, C5AR1, GNB1, ARHGAP9, IDS, SHOC2, UBN1, LITAF, FTH1, AIF1, CSF3R, LTB, MEGF9, EPB41, IRF9, TPT1, SERPINB1, S100A8, LAMTOR4, UPP1, CCPG1, RPL41, ZNF394, ABTB1, ARRB2, DNAJB6, ANP32A, FKBP8, SF1, NIPBL, FBXL5, GABARAPL1, EIF2AK2, LCP2, NDUFB1, SPAG9, TSC22D4, S100A4, NFKBIZ, ARPC3, THEMIS2, IFI16, ABHD5, MT-ND5, PYGL, EFHD2, WAS, HLA-C, MBOAT7, TMSB4X
Column: EMS152526-supplement-Supplementary_Tables.xlsx-Table_S34-Unnamed_32
Caption: of PB or BM samples from control subjects and age-matched individuals undergoing G-CSF treatment (**Supplementary Tables 1-6**)

Genes (593): RPL37, RAC1, GBP2, MT-CO2, ALOX5AP, ITGAX, PARP14, ABTB1, NIN, PICALM, RASSF2, SHKBP1, ALPL, IL2RG, PXN, RPL41, YPEL5, BTG1, NUMB, DNAJB6, JAK3, DDX5, SH3GLB1, CEBPD, PABPC1, NCF2, BIN2, KDM6B, ARID4B, RBMS1, MOB1A, RBM39, CLIC1, BAZ2A, SLC2A3, HNRNPK, SLA, PRRC2C, UBE2D3, S100A12, DNAJA1, ZNF394, ZDHHC18, CASP4, WAC, RTN3, CIRSR, LSP1, RPL28, NEDD9, LYN, RSRP1, HIF1A, P2RY13, ACAP2, LRRK2, RHOG, TYMP, PSAP, MYH9, IGF2R, CD93, TKT, MYL12B, ATP2B1, ASAP1, RILPL2, IL17RA, CMTM2, IGSF6, DENND3, LAMP2, FGD3, ADGRG3, RPL39, IQGAP1, GNB2, MT-CO1, OSBPL8, TNFRSF1B, PARP8, ADGRE5, ABHD5, UBE2B, CELF2, BCL2A1, HYCC2, PTAFR, RIPOR2, IL6R, COQ7, HLA-E, YWHAZ, SLC25A37, PELI1, NCOA4, MAP1LC3B, SORL1, CYRIB, DDX60L, QKI, CNPY3, SLC43A2, ENTPD1, IER2, CAP1, OAZ1, UBC, PPP1R18, ICAM1, CKLF, MT-ND5, CTBS, PTPN6, FCGR2A, MBP, SSH2, ACTR2, ARHGDIA, ISG20, DUSP1, S100A9, MT-ND4L, EGR1, OAZ2, LAMTOR4, HNRNPA3, NFE2, YME1L1, ZFP36, MAPK14, RPS9, RPL30, TNFAIP2, ACSL1, ARHGEF40, LRG1, PRR13, CYTIP, NCF1, KCNJ15, ATG16L2, PTP4A2, SKAP2, CCPG1, MSL1, ITGB2, PHF20L1, CREB5, PJA2, LCP1, RNASET2, RESF1, EIF1, RBPJ, FPR2, PGK1, PREX1, MEGF9, HLA-F, ERBIN, STAT3, VAMP2, ARPC2, TAGLN2, STK17B, AKAP13, RPS11, CYTH4, FTL, LRP10, ATG2A, SAMSN1, GNAI3, TUBA1A, RBM47, PKN2, PLAUR, FAM53C, IRS2, CCNL1, MAP2K3, NFKBIZ, PDE4B, TAP1, ACTB, GRB2, IRF1, SMCHD1, MYLIP, FMNL1, SNRK, MMP25, PAK2, TMA7, BCLAF1, PRKAR1A, ARPC5, CFD, MCL1, PSME1, H2BC21, FOXO3, IDI1, MSN, TPT1, CALM2, TMEM154, LST1, RGS2, MYL6, S100A6, FOS, HNRNPC, ANXA11, CPEB4, ARHGAP30, TSEN34, CMTM6, CD53, PTGS2, EEF1D, ARPC4, S100A4, FAU, TUBA4A, NIBAN1, RASSF3, RAP1A, APBB1IP, CDKN2D, DOCK5, BASP1, CNN2, LBR, PIK3CD, TRIB1, LIMK2, RAB31, NFE2L2, MT-ND3, DDX3X, CXCR4, TREM1, TNRC6B, SRSF5, TNFSF10, HCLS1, CXCR1, CCNI, RAC2, PLEK, PCBP2, MAPK1, MYL12A, CARD16, FOSB, WSB1, APOL6, SAT1, AIF1, S100A11, WIPF1, RALBP1, TPM3, VNN2, UBALD2, CCNDBP1, COTL1, AKNA, MT-ATP6, YPEL3, MARCKS, BOD1L1, HAPSTR1, EHBP1L1, GCA, MT-CO3, CXCR2, LYST, TSC22D3, ANKRD44, SON, RASSF5, EPB41, FKBP1A, ATP6V0B, CREBRF, ICAM3, HLA-B, SHISA5, NOP10, TAF7, GK, NFIL3, TRIM38, SELPLG, NFKBID, LITAF, KLF2, GLUL, SP110, RPS6KA1, ROCK1, IFIT2, USP15, SDCBP, GTF2I, ZFP36L1, CYLD, CHD1, TNFRSF10C, TSPO, SERPINB1, MAP3K2, TYROBP, FLOT2, AP5B1, GPSM3, IFI16, CFLAR, PPP1R10, THEMIS2, CTSS, USP32, LPAR2, ADAR, TRIM22, UBE2D1, ERGIC1, ANKRD12, ITM2B, SNX10, TMSB4X, TLR2, LRRFIP1, DDIT3, CLEC4E, IL1RAP, ANKRD13A, RPS6KA5, ORAI2, NRBF2, SCAF11, SLC16A3, TET2, RHOA, HNRNPU, TLE3, ATP6V0E1, SMAP2, TUT7, OGFRL1, HCK, ARHGDIB, VASP, PNISR, FNDC3B, RNF213, CSF2RB, VIM, STX3, CLEC2B, CHMP2A, ARHGAP9, STK4, PLK3, ARRB2, SGK1, PCBP1, B2M, JMJD1C, IRF9, GMFG, TMSB10, PSMB9, RYBP, FGL2, CCND3, ASAH1, SP100, H3-3A, PDLIM7, RNF149, R3HDM4, ATP2A3, FKBP5, PARP9, UBE2R2, GBP1, SLC6A6, LILRB3, EVI2B, EP300, NCOA1, ARLN, EFHD2, CXCL1, MX2, MT-ND1, MBNL1, FUS, IFIT3, SPAG9, PHACTR1, H2AC6, GNAQ, UBA52, KPNB1, NIPBL, JUND, VAPA, TXNIP, MSRB1, SPI1, STAT1, SEMA4D, PNRC1, FRAT2, IRAK3, TNFAIP3, RTN4, SF3B1, UBN1, FCGR3B, NCF4, LTB, BAZ1A, NMI, IL1R2, FYB1, LY96, H3-3B, MKNK2, FFAR2, CALM1, CDC42SE2, HBB, YIPF4, SUB1, MT-ND2, LASP1, TNFSF13B, BAZ2B, RNF130, HSP90AA1, ACTN1, HLA-A, C6orf62, IFITM2, KLF6, RAB11FIP1, PHC2, ALOX5, PLCG2, TLN1, DOCK8, CSNK1D, SF1, PGGHG, PPP1R15A, KANSL1, IDS, FGR, PTPRE, CYP4F3, GNAI2, CDC42, ARHGAP26, SEC14L1, MT-ND4, CEBPB, NAMPT, HLA-C, JAK1, NFKBIA, CAPZB, CSRNP1, RNF13, IER3, ADAM8, BTG2, PPP1R12A, DDX17, CAPZA1, MT-CYB, CXCL8, SLC11A1, TNFRSF1A, ZFP36L2, CD46, NADK, SERPINA1, SOD2, MED13L, MNDA, CPPED1, ARPC3, CSF3R, PROK2, PTPRC, MXD1, DAZAP2, BRI3, PLXNC1, FCER1G, RALB, MBOAT7, SERF2, AQP9, YWHAB, RGS18, IVNS1ABP, HNRNPA2B1, RHOB, RNF24, ATP6V0D1, MIDN, ATP5F1E, ELF1, TMBIM6, ACTG1, VSIR, IFRD1, CYBA, PFN1, SRGN, CR1, EIF5, MOB3A, TGOLN2, CAPZA2, NFKB2, SLCO3A1, BCL6, S100P, PTEN, PRKCB, JUNB, LAPTM5, NABP1, SELL, FPR1, CFL1, USP10, CDC42SE1, CPD, MTPN, VMP1, PYGL, IL13RA1, FTH1, RICTOR, TLR4, CHD4, MME, ARPC1B, JAML, SH3BGRL3, JPT1, GBP5, TAPBP, CORO1A, OGA, WAS, FBXL5, STEAP4, ST8SIA4, G0S2, N4BP2L2, CCDC88B, HMGB1, MYO1F, PECAM1, LCP2, TALDO1, ANP32A, PBX2, XPO6, MYADM, PTBP3, S100A8, CD55, APOBEC3A, TCF25, RAF1, CLEC7A, STXBP2, C5AR1, CNBP, ACTR3, SLC12A6, RBM23
Column: EMS152526-supplement-Supplementary_Tables.xlsx-Table_S34-Unnamed_40
Caption: of PB or BM samples from control subjects and age-matched individuals undergoing G-CSF treatment (**Supplementary Tables 1-6**)

Genes (43): RPL15, RPL29, RPS4X, RPS11, RPS27A, RPS15, ATP5MC2, RPL11, RPL10, RPS14, RPL5, RPS15A, RPL35A, RPL27A, RPS27, RPL37A, NSA2, RPS24, RPS12, RPS25, EEF1B2, RPS8, IFITM2, RPS21, RPS16, RPL32, FAU, GPX4, RPL38, RPL26, RPS3A, HCST, HINT1, RPS7, RPL18, RPS13, RPL22, RPL24, RPL12, RPL6, RPL37, RPL41, RPL23A
Column: EMS152526-supplement-Supplementary_Tables.xlsx-Table_S37-Unnamed_1
Caption: of PB or BM samples from control subjects and age-matched individuals undergoing G-CSF treatment (**Supplementary Tables 1-6**)

Genes (10): MPG, ADGRE5, SF3B5, PLCG2, SPTAN1, FLOT2, ZFP36, MAP1LC3B, HLA-A, GLG1
Column: EMS152526-supplement-Supplementary_Tables.xlsx-Table_S37-Unnamed_2
Caption: of PB or BM samples from control subjects and age-matched individuals undergoing G-CSF treatment (**Supplementary Tables 1-6**)

Genes (30): RPL36AL, MZT2B, GNAS, NDUFB9, H1-3, RPS2, S100A6, RPS19, RPL7A, SERF2, TAGLN2, PRTN3, ELANE, COX8A, RPS18, RPL19, RPL14, COX6B1, PIM1, FCER1G, RPLP2, ATP5MF, TXN, GAPDH, CTSG, MKI67, RPL31, CST7, CDKN2D, PLSCR1
Column: EMS152526-supplement-Supplementary_Tables.xlsx-Table_S37-Unnamed_3
Caption: of PB or BM samples from control subjects and age-matched individuals undergoing G-CSF treatment (**Supplementary Tables 1-6**)

Genes (17): CITED4, HSPA8, CORO1A, TRA2B, TSPO, DEK, MSRB1, NFATC2IP, LRRFIP1, CYCS, C12orf57, CDV3, JUN, DEFA4, HSP90AA1, NCF4, BTG2
Column: EMS152526-supplement-Supplementary_Tables.xlsx-Table_S37-Unnamed_4
Caption: of PB or BM samples from control subjects and age-matched individuals undergoing G-CSF treatment (**Supplementary Tables 1-6**)

Genes (9): CLIC1, CD82, GMFG, FTL, RGL4, JUNB, PLP2, IER2, S100A11
Column: EMS152526-supplement-Supplementary_Tables.xlsx-Table_S37-Unnamed_6
Caption: of PB or BM samples from control subjects and age-matched individuals undergoing G-CSF treatment (**Supplementary Tables 1-6**)

Genes (115): FDPS, IDI1, CCPG1, INTS6, KPNB1, METTL9, PNN, ANXA3, PLAC8, PRTN3, LDHA, HSPA1A, CEBPE, CPEB4, TUBA1A, RALGAPA2, CD82, PFKFB3, CD55, FLOT2, CEACAM1, SYNGR2, DNAJA1, RTN4, TRA2B, RHOB, GABBR1, ATP8B4, P2RY13, BASP1, S100A12, IL17RA, MS4A4A, UBE2L3, VAT1, MT-ND5, LRRFIP1, DDX21, DIAPH1, GRK2, UGCG, CSF3, CKAP4, MT-ND1, MT-ND2, ZBTB7A, TAOK3, APP, RSBN1, TPM3, MT-ND4, PADI4, PTX3, PRR13, BSG, MAPK14, ID2, SNX3, MT-ATP6, CDV3, ZNF207, FSTL3, NCOA7, SUSD3, MCEMP1, PTPRC, EIF4A1, KLF6, LDLR, TLE4, ARPC1B, H3C2, HSP90AA1, ENTPD1, MBD4, RNASE2, ADGRG3, OSCAR, ENPP4, CYCS, MTDH, CSNK1A1, TPM1, NFE2, FLOT1, SERTAD2, CPNE2, MIDN, P4HB, VIM, PTPN22, PKM, CLINT1, HSPA8, PTPRE, TSPAN2, FDFT1, PYCARD, ARHGDIB, PLEK, CALM1, TUBB4B, YWHAH, CBX4, MT-CYB, MT-ATP8, SLC16A3, JAK3, KIF1B, FCN1, TACC1, GRK6, S100A4, GLIPR2, MT-ND4L
Column: EMS152526-supplement-Supplementary_Tables.xlsx-Table_S37-Unnamed_8
Caption: of PB or BM samples from control subjects and age-matched individuals undergoing G-CSF treatment (**Supplementary Tables 1-6**)

Genes (21): H1-5, TYROBP, IRF1, FMNL1, TMSB10, RPL37A, EMP3, UBE2J1, RPL19, RPS14, RAB32, LGALS3, CDA, RPS4X, RPL11, RPL31, SNRPB, PIM1, CDKN2D, RPL7A, RPL26
Column: EMS152526-supplement-Supplementary_Tables.xlsx-Table_S37-Unnamed_9
Caption: of PB or BM samples from control subjects and age-matched individuals undergoing G-CSF treatment (**Supplementary Tables 1-6**)

Genes (16): ZFP36, IKZF1, ZNF791, CAMP, CD37, ITGB2, DDX5, PLCG2, BTG2, LCP2, ZYX, RSRP1, BRD2, RACK1, FGR, ALOX5
Column: EMS152526-supplement-Supplementary_Tables.xlsx-Table_S37-Unnamed_10
Caption: of PB or BM samples from control subjects and age-matched individuals undergoing G-CSF treatment (**Supplementary Tables 1-6**)

Genes (20): ELANE, NKG7, FLNA, SREK1IP1, H1-4, FTL, CLIC1, DEFA4, H2AC20, H1-3, H1-2, CST7, RGL4, MPO, PLSCR1, ANXA5, GAPDH, S100A6, NDUFB9, TAGLN2
Column: EMS152526-supplement-Supplementary_Tables.xlsx-Table_S37-Unnamed_11
Caption: of PB or BM samples from control subjects and age-matched individuals undergoing G-CSF treatment (**Supplementary Tables 1-6**)

Genes (19): ABHD5, CCND3, PTPN7, APMAP, HAPSTR1, PRMT2, NCF4, TSPO, RPS2, CCNL1, JUN, MSRB1, CORO1A, JUNB, CHI3L1, PGLYRP1, MMP8, OLFM4, FYB1
Column: EMS152526-supplement-Supplementary_Tables.xlsx-Table_S37-Unnamed_12
Caption: of PB or BM samples from control subjects and age-matched individuals undergoing G-CSF treatment (**Supplementary Tables 1-6**)

Genes (6): RPL5, RPL27A, TCN1, CITED4, RPS9, RPL14
Column: EMS152526-supplement-Supplementary_Tables.xlsx-Table_S37-Unnamed_13
Caption: of PB or BM samples from control subjects and age-matched individuals undergoing G-CSF treatment (**Supplementary Tables 1-6**)

Genes (9): SPI1, SERPINA1, FCER1G, CTSD, SLC2A3, S100A11, IER2, IFITM2, HP
Column: EMS152526-supplement-Supplementary_Tables.xlsx-Table_S37-Unnamed_14
Caption: of PB or BM samples from control subjects and age-matched individuals undergoing G-CSF treatment (**Supplementary Tables 1-6**)

Genes (136): GBA1, MTDH, GCA, PLSCR1, FERMT3, FCER1G, YWHAH, DBI, PGD, RAC2, HSPA8, S1PR4, CD44, CCPG1, STXBP2, PFKFB3, PTX3, FAM107B, PTPRC, PADI4, CALM3, DIAPH1, CYSTM1, RSBN1, CTSD, APBB1IP, SPTBN1, FLNA, GADD45A, RALGAPA2, IDI1, OSCAR, CPEB4, MT-ATP6, LCP1, PLEK, ITGB2, MT-ND1, SYNGR2, CD63, GSTO1, MT-ND4L, NCOA4, COX8A, HK3, CEBPE, CSF3, GHITM, CLINT1, P2RY13, FLOT2, MMP8, SLC40A1, ID2, BSG, FYB1, RAB32, SUSD3, FSTL3, TSPO, FAM217B, SRPK1, CDC42EP3, MT-ATP8, TPM3, S100A4, UGCG, NFKBIZ, ACTG1, LILRA5, NCOA7, PRDX5, FLOT1, MT-ND5, BASP1, ALDH2, ME2, LAMTOR2, HSPA1A, APMAP, NABP1, GRN, CTSA, DHRS9, DEFA3, SERPINB10, CD55, NFE2, CEACAM1, ANTXR2, JPT1, IGSF6, CST7, CD177, LDLR, LGALS1, BAZ1A, SERPINB1, DACH1, ZNF770, LILRB3, HCK, ANXA6, QPCT, JAK3, CD82, PIK3AP1, PTAFR, PGLYRP1, FCN1, LRRFIP1, MT-CO1, TUBA1A, MT-ND2, C5AR1, ACER3, EIF4E3, LDHA, PKM, SLC71A2, TSPAN2, MT-ND4, ENO1, ARPC1B, SPI1, MT-CYB, MAPK14, MCTP2, SQOR, NLRC4, METTL9, NAMPT, VIM, FAR2, GPR84, MS4A4A
Column: EMS152526-supplement-Supplementary_Tables.xlsx-Table_S37-Unnamed_16
Caption: of PB or BM samples from control subjects and age-matched individuals undergoing G-CSF treatment (**Supplementary Tables 1-6**)

Genes (6): MAP3K8, RPS9, SLPI, IFITM2, MZT2B, CDKN2D
Column: EMS152526-supplement-Supplementary_Tables.xlsx-Table_S37-Unnamed_17
Caption: of PB or BM samples from control subjects and age-matched individuals undergoing G-CSF treatment (**Supplementary Tables 1-6**)

Genes (11): HBB, ZFP36, HLA-A, PLCG2, GRK2, HSP90AA1, JUNB, CORO1A, RPS2, IL1R2, JUN
Column: EMS152526-supplement-Supplementary_Tables.xlsx-Table_S37-Unnamed_18
Caption: of PB or BM samples from control subjects and age-matched individuals undergoing G-CSF treatment (**Supplementary Tables 1-6**)

Genes (14): NKG7, RNASE2, RGL4, PLAC8, RPS19, NDUFB9, H4C3, GAPDH, FTL, TPM1, SERPINA1, PLP2, S100A6, TCN1
Column: EMS152526-supplement-Supplementary_Tables.xlsx-Table_S37-Unnamed_19
Caption: of PB or BM samples from control subjects and age-matched individuals undergoing G-CSF treatment (**Supplementary Tables 1-6**)

Genes (5): FPR1, MSRB1, IL17RA, NCF4, OLFM4
Column: EMS152526-supplement-Supplementary_Tables.xlsx-Table_S37-Unnamed_20
Caption: of PB or BM samples from control subjects and age-matched individuals undergoing G-CSF treatment (**Supplementary Tables 1-6**)

Genes (5): SLC2A3, HP, CHI3L1, IER2, S100A11
Column: EMS152526-supplement-Supplementary_Tables.xlsx-Table_S37-Unnamed_22
Caption: of PB or BM samples from control subjects and age-matched individuals undergoing G-CSF treatment (**Supplementary Tables 1-6**)

Genes (148): GSTO1, BST1, SNX18, IFNAR1, NAIP, OTUD1, CD177, YWHAH, GRINA, TLR1, LILRA5, DEFA3, ALPL, RBM47, STAT5B, RAB32, ARPC1B, SIRPA, VNN2, ATP6V1C1, MS4A6A, CTSA, TNFSF13B, FYB1, JPT1, PIK3AP1, CD55, IL17RA, XRN2, LYN, APBB1IP, SRPK1, N4BP1, ITM2B, ID2, GPR65, LDLR, PTPRC, IFNGR2, METTL9, GRN, HIP1, FBXO9, LDHA, MT-ND4, LRG1, TSPO, SELPLG, ZDHHC19, CREB5, LY96, ZDHHC20, STEAP4, RNF13, SMPDL3A, SQOR, FRAT2, ENO1, FLOT1, PRDX5, CD14, XPO6, MAPK14, HCK, F5, PFKFB3, MT-ND5, S100A4, PLIN3, RABAC1, PXN, MSRB1, FCER1G, MACF1, TNFSF10, SLC25A37, CYTH4, STXBP2, CSF3, SH3GLB1, MT-ATP6, MT-ATP8, PTAFR, LILRA6, EFHD2, FLOT2, GPR84, MT-CYB, CTSD, ACSL4, AQP9, ANPEP, CAST, CYSTM1, CD44, PCYT1A, GAPDH, DYSF, NFE2, FERMT3, TPM4, CD63, CD82, BCL6, LIMK2, MCEMP1, ADM, TNIP1, AIF1, P2RY13, PKM, CASP4, SNX3, ANXA5, TLR4, ZFP36L1, PRKCD, MT-CO1, RALGAPA2, TIMP1, GAS7, EVI2A, MT-CO3, CD48, MT-ND2, CXCR2, MARCKS, PGS1, LITAF, ITGAX, MCTP2, NUMB, ITGB2, OLFM4, CSF2RB, MMP8, PLP2, FFAR2, CCPG1, ADAM10, DOK3, JAK3, BASP1, NABP1, C5AR1, MT-CO2, MT-ND1, FAM217B
Column: EMS152526-supplement-Supplementary_Tables.xlsx-Table_S37-Unnamed_24
Caption: of PB or BM samples from control subjects and age-matched individuals undergoing G-CSF treatment (**Supplementary Tables 1-6**)

Genes (19): ISG15, TMEM123, RPS9, CITED4, PSMB9, IFI6, LIMD2, MX1, LYZ, IFIT3, IFITM3, ADAR, IFI44L, RNF213, FCGR3B, STAT1, SAMD9L, SP110, XAF1
Column: EMS152526-supplement-Supplementary_Tables.xlsx-Table_S37-Unnamed_25
Caption: of PB or BM samples from control subjects and age-matched individuals undergoing G-CSF treatment (**Supplementary Tables 1-6**)

Genes (41): PPP1R15A, TAPBP, ADGRE5, ARHGAP30, CA4, JUNB, ZNF467, IL6R, JUN, GRK6, BTG2, RESF1, MAP3K3, H2BC21, RTF1, TBXAS1, EGR1, KDM6B, BOD1L1, LRP10, SAT1, TLN1, APLP2, HBB, UNC13D, RNF24, CCNL1, FPR1, CALM3, IFRD1, HLA-A, UPP1, GOLGB1, IER3, HLA-E, IL1R2, GLIPR1, FCAR, PLCG2, FGL2, RIPOR2
Column: EMS152526-supplement-Supplementary_Tables.xlsx-Table_S37-Unnamed_26
Caption: of PB or BM samples from control subjects and age-matched individuals undergoing G-CSF treatment (**Supplementary Tables 1-6**)

Genes (9): PLAC8, TCN1, PLSCR1, RETN, TYMP, CDC42EP3, UGCG, NKG7, HP
Column: EMS152526-supplement-Supplementary_Tables.xlsx-Table_S37-Unnamed_27
Caption: of PB or BM samples from control subjects and age-matched individuals undergoing G-CSF treatment (**Supplementary Tables 1-6**)

Genes (33): S1PR4, FTH1, NIBAN1, SERPINA1, MMP25, CMTM2, SOD2, NFKBIZ, GLUL, CLIP1, SPI1, MBOAT7, IGSF6, NAMPT, IL4R, TAGLN2, S100A11, RNF10, TUBA1A, CEBPB, CXCL8, NFKBIA, NCF4, FTL, CST7, JAML, G0S2, ACSL1, LGALS1, FCGR2A, LILRB3, CR1, PLEK
Column: EMS152526-supplement-Supplementary_Tables.xlsx-Table_S37-Unnamed_28
Caption: of PB or BM samples from control subjects and age-matched individuals undergoing G-CSF treatment (**Supplementary Tables 1-6**)

Genes (157): CAMKK2, ST8SIA4, MEF2A, RETN, BCL6, RAB10, F5, CSF3, PLIN3, VPS8, TAOK3, PFKFB3, CBX3, PTPRC, CD14, MT-CYB, STK10, CR1, METTL9, EHBP1L1, ZBTB7A, GLT1D1, MKNK1, MT-CO1, P2RY13, AOAH, MACF1, LTA4H, DGAT2, ANXA1, ENO1, DICER1, SEMA4A, FLOT2, ARL6IP5, FGR, WDFY3, PLAC8, MT-ND4, GRN, YIPF4, ZDHHC20, TET2, DSC2, LCN2, OAZ2, CTSC, HPSE, MT-ATP6, NIBAN1, RAP1B, HRH2, MT-ATP8, NEDD8, IKZF1, TPST2, CD164, C3AR1, ZDHHC19, MS4A6A, MYD88, MT-ND2, EGLN1, GPCPD1, STEAP4, KRAS, PPP1R12A, SERPINA1, JAML, ADAM10, ANPEP, STXBP2, MT-CO3, RSRC2, CD48, LILRB2, ARLN, MT-ND1, ACSL4, CAST, LILRA6, LGALS1, EXOC6, CAMK1D, RABAC1, CLEC4A, IRF2BP2, ADGRE2, GSN, CTNNB1, DOK3, CD177, OTUD1, MAP3K1, TNFRSF1A, NUMB, NFKB1, ERBIN, SYNE1, NCKAP1L, TACC1, LAPTM4A, LILRB3, SLK, ST3GAL2, KREMEN1, LDHA, TLR8, N4BP2L2, REL, RTN4, FAR1, TRIM8, ITGB2, CAPG, CSF2RB, TMOD3, TNIP1, ECE1, ITGAX, WSB1, MPP1, ANXA5, STAT5B, PHF21A, USP32, ADAM17, MSL3, CD82, SH3BGRL, RHOQ, IFNAR1, GSTO1, SIGLEC10, XRN2, ZNF207, FERMT3, RBPJ, GAS7, XIAP, CELF1, SIRPA, CLIP1, EHD1, SELPLG, SLC43A2, MT-ND5, CERT1, AIF1, SNX3, ZNF292, SLC15A4, TPM4, SGK1, VOPP1, STOM, BAZ2B
Column: EMS152526-supplement-Supplementary_Tables.xlsx-Table_S37-Unnamed_32
Caption: of PB or BM samples from control subjects and age-matched individuals undergoing G-CSF treatment (**Supplementary Tables 1-6**)

Genes (54): LY6E, IFIT1, HERC5, ATP5MJ, N4BP1, SQSTM1, CDKN2D, FCGR3A, RICTOR, RSAD2, PRELID1, SHKBP1, IFITM1, MT2A, DDX60L, MX1, PARP14, TRIM38, NUFIP2, PPP4R2, HSPA6, PGLYRP1, RGL4, CIRSR, PIM1, CARD16, LYZ, FAM8A1, UPF2, IFI44L, BLOC1S1, EPSTI1, ISG15, PARP9, IFI6, NMI, PSME1, TRIM25, UBE2L6, BCL3, GBP1, XAF1, NT5C3A, PSTPIP2, LMNB1, FCN1, FBXL5, SAMD9, TMEM123, DRAP1, IFI44, CASP1, LY96, NOP10
Column: EMS152526-supplement-Supplementary_Tables.xlsx-Table_S37-Unnamed_33
Caption: of PB or BM samples from control subjects and age-matched individuals undergoing G-CSF treatment (**Supplementary Tables 1-6**)

Genes (10): NFKBID, IER2, TSC22D4, TLE3, TAGLN2, WARS1, IRF9, IRF1, EGR1, NFKB2
Column: EMS152526-supplement-Supplementary_Tables.xlsx-Table_S37-Unnamed_34
Caption: of PB or BM samples from control subjects and age-matched individuals undergoing G-CSF treatment (**Supplementary Tables 1-6**)

Genes (54): CYSTM1, TLR1, TIMP1, FCER1G, LACTB, GK, GRINA, SH3GLB1, PLP2, IFITM3, UBE2J1, PIK3AP1, NR3C1, CYBB, SOCS3, PAG1, PLEK, HCK, KIF1B, ATG3, GYG1, FOSL2, PGS1, SNX18, MAPK14, FLOT1, TSPO, TNFAIP2, NAIP, IGSF6, APOBR, NABP1, SHISA5, MCTP2, CCR1, S100A12, ETS2, ZFP36L1, IL1RN, AGTRAP, SP100, PIM3, CD63, ADM, RPS16, MCEMP1, CDC42EP3, SERPINB1, LRRC25, BACH1, CREB5, CD44, FCGR1A, ZEB2
Column: EMS152526-supplement-Supplementary_Tables.xlsx-Table_S37-Unnamed_35
Caption: of PB or BM samples from control subjects and age-matched individuals undergoing G-CSF treatment (**Supplementary Tables 1-6**)

Genes (11): PTAFR, PLCG2, HYCC2, S1PR4, JAK3, UPP1, SLCO3A1, BAZ1A, ADGRE5, LRRFIP1, TUBA1A
Column: EMS152526-supplement-Supplementary_Tables.xlsx-Table_S37-Unnamed_36
Caption: of PB or BM samples from control subjects and age-matched individuals undergoing G-CSF treatment (**Supplementary Tables 1-6**)

Genes (15): ARID4B, TMSB10, APOL6, STAT1, TAP1, GBP5, PSMB9, IFIT3, MSRB1, SP110, ADAR, ISG20, TRIM22, IFIT2, CASP4
Column: EMS152526-supplement-Supplementary_Tables.xlsx-Table_S37-Unnamed_37
Caption: of PB or BM samples from control subjects and age-matched individuals undergoing G-CSF treatment (**Supplementary Tables 1-6**)

Genes (24): MARCKS, ALPL, TYMP, SLC2A3, PLSCR1, LRG1, DYSF, TNFSF10, NFE2, GBP2, CLEC2B, LILRA5, PROK2, TNFSF13B, FCGR2A, RNF10, LIMK2, RNF213, FFAR2, HSP90AA1, ANXA3, CST7, CYTH4, IL4R
Column: EMS152526-supplement-Supplementary_Tables.xlsx-Table_S37-Unnamed_38
Caption: of PB or BM samples from control subjects and age-matched individuals undergoing G-CSF treatment (**Supplementary Tables 1-6**)

Genes (62): GPCPD1, RSRC2, MT-ND4, LACTB, CERT1, MKNK1, ZNF292, MACF1, REL, MT-ND3, KIF1B, ADGRE2, TPM4, BCL6, MT-CYB, AGFG1, CTNNB1, HRH2, MT-ATP8, CD82, ATP13A3, CAMK1D, PCNX1, ADAM17, GNAI3, MT-ND2, PFKFB3, MCTP2, GAS7, RNASET2, PHF21A, SYNE1, RAP1B, SIGLEC10, ATP11B, ITGB2, MT-CO2, NCKAP1L, SYNE2, ADAM10, WDFY3, RTN4, CAST, APOBR, ASAH1, LILRA5, PLAC8, CTSC, MT-ND1, MT-CO3, MT-CO1, CAMKK2, MT-ND5, FCAR, CR1, RABGEF1, ZNF207, RIOK3, MT-ATP6, ARL6IP5, CSF3, LCN2
Column: EMS152526-supplement-Supplementary_Tables.xlsx-Table_S37-Unnamed_40
Caption: of PB or BM samples from control subjects and age-matched individuals undergoing G-CSF treatment (**Supplementary Tables 1-6**)

Genes (52): NFIL3, TRIM25, EIF2AK2, IRF7, S100A8, MX1, IFI6, ZCCHC2, LY96, PLSCR1, NT5C3A, SHISA5, IFI16, MARCKS, LRG1, GAPDH, SERPINB1, BRI3, TNFAIP6, MYL12A, MT2A, GPR65, IL1RN, TNFSF10, S100A9, SP110, SH3GLB1, RNF10, IFITM3, IFIT2, S100A11, SAMD9, MMP9, CLIC1, ZC3HAV1, EPSTI1, ISG15, IFI44, RPL28, MX2, TMEM123, LYZ, XAF1, LY6E, HERC5, APOBEC3A, FFAR2, RSAD2, IFI44L, CHD1, IFIT1, SOCS3
Column: EMS152526-supplement-Supplementary_Tables.xlsx-Table_S37-Unnamed_41
Caption: of PB or BM samples from control subjects and age-matched individuals undergoing G-CSF treatment (**Supplementary Tables 1-6**)

Paper: PMC7615267 (part 5 of 7)
